Paper: PMC11180178
Source: Rummagene, which extracts columns of genes from supplementary tables. Genes are given as human symbols even where the study used another organism, and not in the table's order.

Column: 41420_2024_2051_MOESM7_ESM.xlsx-Sheet1_2-Supplementary_Table_2_The_sequences_of_all_primers_used_in_this_study
Genes (17): CHRNA1, CHRNA10, CHRNA2, CHRNA3, CHRNA4, CHRNA5, CHRNA6, CHRNA7, CHRNA9, CHRNB1, CHRNB2, CHRNB3, CHRND, CHRNE, CHRNG, GAPDH, ID1
